Gene lists read by software from the paper's tables and supplementary files (Rummagene). Names were converted to human gene symbols, whatever the organism studied; row order is not kept.

Genes (6): IFIT1, IFIT2, UBE2C, NUSAP1, MKI67, CENPF
Column: 41467_2022_Article_34877.pdf-2-Unnamed_0

Genes (12): CST7, KLRD1, FGFBP2, GNLY, XCL2, CD3E, GZMB, CD3D, IFNG, GZMA, GZMH, GZMK
Column: 41467_2022_Article_34877.pdf-4-Unnamed_0

Genes (9): TSPO, APOC1, PLTP, APOE, NFKBIA, SOAT1, LRP1, NPC1, NPC2
Column: 41467_2022_34877_MOESM4_ESM.xlsx-Figure_2I_S5A-Note_gene_sets_for_each_Signature

Genes (18): SDHC, PSMA5, PSMB4, UQCRB, CYCS, AFG3L2, COX7C, IDH3B, PSMD4, UQCRH, MDH2, VDAC2, PHB2, MRPS22, PSME3, TIMM17A, PSMD8, FH
Column: 41467_2022_34877_MOESM4_ESM.xlsx-Figure_2I_S5A-Unnamed_1

Genes (15): GSPT1, NUDT21, POLA2, RAN, CENPE, MKI67, LYAR, CSE1L, STMN1, CDK1, NEK2, UBE2C, DSCC1, BUB1B, RBBP7
Column: 41467_2022_34877_MOESM4_ESM.xlsx-Figure_2I_S5A-Unnamed_2

Genes (6): IFI35, IFI6, ISG20, IFITM3, IRF9, SP100
Column: 41467_2022_34877_MOESM4_ESM.xlsx-Figure_2I_S5A-Unnamed_4

Genes (30): SELL, LEF1, TIGIT, HIF1A, LAG3, CTLA4, CCR7, IL2RA, PRF1, GZMB, HOPX, LAYN, TOX, GZMA, PDCD1, FOXP3, ZNF683, CD69, TNFRSF9, GNLY, NKG7, GZMK, IL2, EOMES, HAVCR2, CD28, IFNG, NR4A1, ICOS, IKZF2
Column: 41467_2022_34877_MOESM4_ESM.xlsx-Figure_3C-Note_Relative_expression_of_selected_genes_in_T_subtypes

Genes (70): DYNLL1, H2AZ1, UBE2S, NXF1, HOPX, CEBPD, VIM, BCL2A1, STMN1, NOAZFP, CDK13, CCL4L2, MGST2, IER5, HLA-DRA, GPR183, HSPA5, TIMP1, ARRDC3, RPS20, CCL3, INTS6, ATF7IP, AIF1, SLC25A6, RASGEF1B, TUBB2A, TNFAIP3, RPL27A, SAP18, B2M, PNRC1, CTSD, CCL4, CEBPB, CTSB, SCOC, IFITM3, SFPQ, H2AX, CXCL2, GNLY, TUBB4B, HSPA6, KLF6, SMCHD1, SREK1, HLA-DQA1, FUS, CXCL8, ELMOD2, RHOG, ZEB2, TRIM8, PCBP1, RACK1, S100A11, SLC38A2, PHLDA1, CXCL13, BRD2, NFKBIA, ID3, HNRNPDL, TYROBP, GADD45B, CHD4, ANKRD10, KLF2, ATF3
Column: 41467_2022_34877_MOESM4_ESM.xlsx-Figure_6B-Note_DEGs_of_CD8_T_between_acral3-pre_and_acral3-post

Paper: PMC9700682
